Source: Rummagene, which extracts columns of genes from supplementary tables. Genes are given as human symbols even where the study used another organism, and not in the table's order.

Genes (27): ACLY AKR1B1 ALDH18A1 APRT ASNS CPT1A FASN G6PD GLS GLUL HK2 HMGCR HPRT1 IDH2 IMPDH1 LDHA MTHFD2 OXCT1 PDHA1 PFKFB3 PHGDH PKM PSAT1 SLC2A1 SQLE TKT UQCRQ
Column: 44321_2026_524_MOESM2_ESM.xlsx-Curated_Essential_reactions-Unnamed_1

Genes (408): ABCA3 ABCA6 ABCC3 ABCG2 ACAT2 ACSM1 ACSM3 ACSS3 ACTA2 ADGRE5 AK5 ALPL ALS2CL ANGPTL4 ANK1 ANKRD1 ANO9 APLN APLNR APOC1 APOE AR ARHGAP18 ARHGEF25 ARL10 ARL4C ARL5B ARL9 ARPC3 ASRGL1 ASS1 AXIN2 B4GALT3 BAALC BAIAP3 BEND4 BIRC3 BMF BMPER BRINP1 BTG2 C16orf86 C1R C20orf204 C2CD4B CA11 CAPN11 CCDC190 CCDC81 CCDC85B CCL2 CCL20 CCN1 CCNG2 CD200 CD274 CD36 CD37 CD38 CD69 CD83 CDH12 CEACAM1 CHADL CHST1 CITED4 CKB CLDN10 CLDN14 CLDN7 CLEC2B CLIP3 COL11A1 COL17A1 COL1A2 COLGALT1 CORIN COX7C CPA3 CPED1 CRACD CREG2 CX3CL1 CXCL1 CXCL5 CXXC5 CYBRD1 CYP1A1 CYP26B1 CYP3A5 CYSLTR2 DACT1 DDR1 DDR2 DHH DLL1 DNASE1L3 DPEP1 DRC1 DRC11 EBI3 EFNB1 EFNB3 EGFL8 ELAPOR1 ENKUR ENTPD1 EPHB1 ESPN EXOC3L1 F2RL3 F3 FADS2 FAM174B FAM234B FAM89A FAS FASN FBP1 FCN3 FDFT1 FDXR FGF2 FOSB FUCA1 GALNT13 GALNT18 GDF3 GDF6 GIMAP7 GJA4 GJA5 GJC2 GNG2 GPC5 GPIHBP1 GPM6B GPNMB GPR162 GPR4 GPR85 GRAMD1C GRB14 GRHL1 GRIK5 GRIN2D GSN GUCY1A1 GUCY1B1 GXYLT2 HAS3 HCN3 HDAC9 HECW2 HEPH HERC5 HES2 HGF HLX HMGCS1 HNMT HOXA6 HOXB9 HSD17B8 HTRA1 ICAM1 IFITM1 IGF2 IL31RA IL32 IL4I1 INAFM2 INHBB IRAG1 ITGA10 ITGA11 JAG2 KANK3 KCNJ5 KCNK2 KCNN3 KCTD12 KIF19 KIF26A KIF3C KIT KITLG KLF15 KLF2 KLF8 KLHL6 KREMEN2 KRT15 LASP1NB LBH LFNG LIN7A LINGO2 LIPG LLGL2 LONRF3 LRRC1 LRRC17 LRRC36 LRRC4C LTB LY75 LYPD1 MAMDC2 MARCHF4 MARCHF9 MGAT4B MMP11 MMP28 MMP7 MOBP MS4A6A MSMO1 MT1A MVD MXRA8 MYCN MYEOV MYH16 MYORG MYOZ2 MYPN NAALAD2 NCKAP5 NFATC4 NFKB2 NHS NID2 NLGN2 NLRC3 NLRP12 NMNAT2 NOTCH4 NPL NPR3 NR1H3 NR4A2 NR4A3 NT5E NUAK2 NUDT7 NUPR1 NXPH3 OCLN OLFM2 OLFML3 OSBPL6 P2RX7 P2RY1 P2RY2 P2RY6 PABPC4L PANX2 PAX6 PCDH12 PCDH18 PCOLCE PCYT1B PCYT2 PDCD1LG2 PDE1A PDE1C PDGFA PDK4 PDZD7 PIGS PIK3C2B PLA2G3 PLA2G4C PLAG1 PLAU PLEKHA4 PLS1 PLVAP PNPLA3 PODN PODXL PODXL2 POPDC3 POU2F2 PPM1H PPP1R14A PPP1R1C PPP1R9A PRCP PRDM1 PRND PROX1 PRR7 PRSS12 PTCHD4 PTPRM PTX3 RAB5B RABL6 RAP1GAP2 RARB RARRES1 RASD1 RASSF9 RBM24 RBP5 RBPMS2 REEP2 RELB RELN RGCC RGS2 RHBDF2 RHOC RIMS1 RND1 RNF39 RPS6KA2 SALL2 SALL4 SAT1 SCD SCG5 SCN5A SCN9A SCUBE2 SDC4 SELE SELENBP1 SEMA3G SEMA7A SERINC2 SERPINE1 SERPINE2 SERPINI1 SETBP1 SGK1 SIRPB2 SLC12A2 SLC16A4 SLC1A1 SLC25A13 SLC26A4 SLC38A4 SLC45A4 SLC46A1 SLC6A16 SLC7A2 SLCO2A1 SMOC1 SNAP25 SNX10 SOCS2 SORL1 SP6 SPAAR SPOCK2 SPRY4 SPTLC3 SREBF1 SSBP2 SSTR1 STAMBPL1 STON1 SV2A SYNM SYT17 SYT7 TBC1D2 TCEAL7 TCIM TGFA TK2 TM7SF2 TMEFF2 TMEM121B TMEM150C TMEM158 TMEM182 TMEM240 TMEM59L TMEM71 TMT1A TNFAIP2 TNFAIP3 TNFRSF4 TNFRSF9 TNFSF18 TP53INP2 TRAF1 TRIL TRIM46 TRO TSPAN8 TULP3 UBE2D4 UNC13D UNC5A UNC5C USP44 VAT1L VCAM1 VDR VIPR1 VWA1 ZDHHC15 ZNF185
Column: 44321_2026_524_MOESM3_ESM.xlsx-EV2_A-Unnamed_9

Paper: PMC13748631
